Source: Rummagene, which extracts columns of genes from supplementary tables. Genes are given as human symbols even where the study used another organism, and not in the table's order.

Genes (6): CD4, CD44, CD69, CD80, CD86, CD8A
Column: jitc-13-5-s001.pdf-5-Target_murine

Paper: PMC12067934
